Gene lists read by software from the paper's tables and supplementary files (Rummagene). Names were converted to human gene symbols, whatever the organism studied; row order is not kept.

Genes (6): C12orf57, C4A, C5, C6, C7, C9
Column: v1.xml-Table_1-PFCA

Paper: PMC9645406
